Paper: PMC5689585
Source: Rummagene, which extracts columns of genes from supplementary tables. Genes are given as human symbols even where the study used another organism, and not in the table's order.

Column: oncotarget-08-84945.nxml--Gene_Name; oncotarget-08-84945.nxml--Gene
Caption: gender was found between case and control populations (P > 0.05). Nine SNPs in **3**  Distribution of Minor Allele of Tested 9 SNPs and Their Association with ARCATMFANCD2BRIP1TP53EPHA2NEIL2PARP-1
Genes (7): EPHA2, PARP1, FANCD2, TP53, NEIL2, BRIP1, ATM
